Gene lists read by software from the paper's tables and supplementary files (Rummagene). Names were converted to human gene symbols, whatever the organism studied; row order is not kept.

Genes (18): DHH ZEB1 VEGFA STAT3 PTCH2 VEGFB NOTCH2 SHH EPCAM SMO IHH NOTCH1 SPARC CD44 ZEB2 ALCAM POU5F1B PTCH1
Column: ijms-23-07741.nxml--Target_Genes
Caption: compared to wild-type (WT) T98 and U251 cells was evaluated by digital droplet PCR (**Table 1**)  Effects of TRPML1/TRPML2 double silencing in T98 and U251 cell linesALCAMCD44EPCAMVIMENTINSHHDHHIHHPTCH1PTCH2ZEB1ZEB2SMOVEGFAVEGFBNOTCH1NOTCH2STAT3POU5F1BSPARC

Paper: PMC9321332
